Gene lists read by software from the paper's tables and supplementary files (Rummagene). Names were converted to human gene symbols, whatever the organism studied; row order is not kept.

Genes (39): ABCB1, ABTB3, ADAM12, ARSJ, ATF7IP2, CERK, COLQ, CPNE7, CXCR6, DAB2IP, ELOVL4, FLT4, FSD1, GALC, GPR171, IGFBP4, IL23R, IL4I1, ITPR3, KIAA1217, LTK, ME1, METTL24, NCR3, NEO1, ODF2L, PHACTR2, PRR5, PRSS35, RAB6B, RBM24, SLAMF1, SLC4A10, SYTL2, TBC1D31, THEM6, TSPAN15, USP13, ZBTB16
Column: 41467_2021_25009_MOESM6_ESM.xlsx-Supp_Fig_7-Supp_Fig_7A

Genes (20): CD160, CD244, CTSW, FASLG, GZMA, GZMB, GZMH, IL18RAP, IL2RB, KIR2DL4, KLRB1, KLRC3, KLRD1, KLRF1, KLRK1, NCR1, NKG7, PRF1, XCL1, XCL2
Column: 41467_2021_25009_MOESM6_ESM.xlsx-Supp_Fig_7-Supp_Fig_7B

Paper: PMC8346465
